Paper: PMC12100841
Gene lists read by software from the paper's tables and supplementary files (Rummagene). Names were converted to human gene symbols, whatever the organism studied; row order is not kept.

Column: 12885_2025_Article_14302.nxml-Table_2-gene
Genes (5): BRIP1, BRCA2, BRCA1, RAD51D, MSH2

Column: 12885_2025_14302_MOESM1_ESM.docx-0-gene
Genes (7): MLH1, ATM, MSH6, PMS2, BRCA1, BRIP1, BRCA2

Column: 12885_2025_14302_MOESM1_ESM.docx-1-gene
Genes (14): SMARCA4, XRCC3, RECQL, RAD54L, MSH3, BAP1, CASP8, CDH1, LZTR1, FANCM, NBEAL1, POLE, BARD1, PTEN
